Gene lists read by software from the paper's tables and supplementary files (Rummagene). Names were converted to human gene symbols, whatever the organism studied; row order is not kept.

Genes (631): A2M, A2ML1, ABCA1, ABCB1, ABCB11, ABCB4, ABCC1, ABCC2, ABCC4, ABCC5, ABCG1, ABCG2, ABCG5, ABCG8, ABHD12, ABHD12B, ABHD13, ABHD17A, ABHD17B, ABHD17C, ABL1, ACAA1, ACACA, ACADM, ACHE, ACOT1, ACOT2, ACOT4, ACOT6, ACOT7, ACOT8, ACSL1, ACSL3, ACSL4, ACSL5, ACSL6, ACSM1, ACSM3, ACSM4, ACSM5, ACSM6, ADAMTS3, ADAMTS4, ADIPOQ, AGT, AHR, AIFM1, AK5, AKR1B1, AKR1C3, AKT1, ALAS1, ALDH7A1, ALMS1, ALOX12, ALOX15, ALOX5, ALPL, ANGPTL4, ANKRD1, AOX1, AP5M1, APAF1, APLP1, APOA1, APOA2, APOA5, APOB, APOE, APP, AQP1, AR, ARG2, ARNT, ATM, ATP2A1, ATP2A2, ATP2A3, ATP2C1, ATP2C2, ATP5F1A, ATP5F1B, ATP5F1C, AURKB, AXL, BAAT, BACE1, BAX, BCAM, BCHE, BCL2, BCL2L1, BDKRB2, BDNF, BID, BIRC3, BIRC5, BMAL1, BSG, BTG2, C3, C4A, C4B, C5, CA2, CACNA1A, CALR, CARM1, CASP3, CASP7, CASP8, CASP9, CAT, CCK, CCL2, CCL5, CCN2, CCNA1, CCNA2, CCNC, CCND1, CCNE1, CCNF, CD36, CD38, CD40LG, CD69, CD86, CDC25C, CDH1, CDH11, CDK1, CDK19, CDK2, CDK4, CDK8, CDKN1A, CDKN2A, CEBPA, CES2, CFLAR, CFTR, CGA, CHCHD7, CHD9, CHEK1, CHEK2, CHUK, CKB, CLOCK, CNTN6, COMT, COQ6, CPT1A, CPT2, CREBBP, CSF2, CSNK2A1, CSNK2A2, CTNNB1, CTRL, CTSE, CTSK, CXCL10, CXCL8, CXCR4, CYBB, CYCS, CYP19A1, CYP1A1, CYP1A2, CYP1B1, CYP2A7, CYP2B6, CYP2C8, CYP2C9, CYP2D6, CYP2E1, CYP3A4, CYP4A11, CYP4A22, CYP7A1, DAPK1, DCK, DDC, DDIT3, DDOST, DFFA, DHCR24, DIABLO, DIO2, DLK1, DNAJB4, DNMT1, DNPEP, DUSP2, E2F5, EDN1, EEF1A1, EGF, EGFR, EGR1, EIF2A, EIF2AK2, EIF2AK3, ELAVL1, ELOVL2, ELOVL5, ENOX2, EP300, EPX, ERBB2, ERBB3, ERBB4, ERN1, ERN2, ESD, ESR1, ESR2, ETS1, EZH2, F3, FABP1, FABP4, FABP5, FABP7, FADS1, FADS2, FADS3, FAS, FAU, FDFT1, FEZF2, FFAR1, FFAR4, FGF1, FHL2, FLAD1, FN1, FNDC5, FOS, FOSB, FOXM1, FOXO1, FOXO3, FOXP3, FTH1, FYN, G0S2, G6PD, GAD1, GADD45A, GATA3, GBA1, GCG, GCLC, GLIPR1, GLO1, GLRA1, GMNN, GRHL1, GRM1, GSK3B, GSTA1, GSTA2, GSTA3, GSTA4, GSTM1, GSTM2, GSTM3, GSTM4, GSTM5, GSTP1, H2AX, H3-4, HAL, HAS2, HCK, HDAC3, HDC, HELZ2, HES1, HGF, HIBCH, HIF1A, HMGA1, HMGCR, HMGCS1, HMGCS2, HMOX1, HMOX2, HPGDS, HSP90AA1, HSPA1A, HSPA4, HSPA5, HSPA8, HSPB1, HTR2A, ICAM1, IGF1, IGF1R, IGF2, IGFBP3, IGFBP5, IKBKB, IL10, IL15, IL17A, IL1A, IL1B, IL2, IL5, IL6, INSR, IRS1, ITGA2, JAK3, JUN, JUNB, JUND, KCNH2, KCNMA1, KCNU1, KEAP1, KLF5, KMO, KRAS, LAMA5, LCN2, LDLR, LEP, LEPR, LHCGR, LMNB1, LPO, MAOA, MAOB, MAP3K5, MAP3K8, MAPK1, MAPK10, MAPK11, MAPK14, MAPK3, MAPK8, MAPK9, MCAM, MCL1, MDM2, ME1, MED1, MED10, MED11, MED12, MED13, MED13L, MED14, MED15, MED16, MED17, MED18, MED19, MED20, MED21, MED22, MED23, MED24, MED25, MED26, MED27, MED29, MED30, MED31, MED4, MED6, MED7, MED8, MED9, MIF, MLXIPL, MMP1, MMP13, MMP14, MMP2, MMP3, MMP9, MNX1, MPO, MST1R, MTOR, MTRR, MYCN, NAMPT, NCOA1, NCOA2, NCOA3, NCOA6, NCOR1, NCOR2, NDOR1, NEU2, NFE2L2, NFKB1, NFKB2, NFKBIA, NFYA, NFYB, NFYC, NKX3-1, NOS1, NOS2, NOS3, NOTCH1, NOX3, NOX4, NPAS2, NPC1L1, NPY1R, NR1H2, NR1H3, NR1I2, NR1I3, NRF1, NT5E, ODC1, PARP1, PAWR, PCK1, PCK2, PCNA, PCSK1, PDIA3, PDX1, PDZD4, PEX11A, PGD, PIAS3, PIK3CA, PIK3CG, PIM1, PIRT, PKM, PLAT, PLAU, PLAUR, PLIN2, PLK1, PNLIP, POMC, PON1, PON2, POR, PPARA, PPARD, PPARG, PPARGC1A, PPARGC1B, PRDX5, PRKCA, PRKCE, PRKD1, PRNP, PSEN1, PTEN, PTGES, PTGS1, PTGS2, PTHLH, PTK2, PTPN1, PTPN11, PXDN, PXDNL, PYGB, PYGL, PYGM, RABGGTA, RAF1, RAPGEF1, RB1, RELA, RGL1, RHOB, RNASEL, RORA, RPS6KA1, RPS6KA2, RPS6KA3, RPS6KA5, RPS6KB1, RUNX2, RXRA, SAT1, SCD, SCD5, SCP2, SELL, SERPINB5, SERPIND1, SERPINE1, SESN2, SHH, SIN3A, SIRT1, SLC12A2, SLC22A11, SLC22A6, SLC22A7, SLC22A8, SLC27A1, SLC2A1, SLC2A2, SLC2A4, SLC35A2, SLC47A1, SLC8A1, SLCO1B1, SMAD2, SMAD7, SMARCD3, SMPD3, SOX9, SP1, SPAM1, SPI1, SPICE1, SQLE, SRC, SREBF1, SREBF2, STAT1, STAT3, STAT5A, STK17B, SULT1A1, SULT1A2, SULT1A3, SULT1C2, SULT1E1, SULT2A1, SYK, TAF9, TAGLN, TAS1R2, TAS1R3, TBK1, TBL1X, TBL1XR1, TBP, TBPL1, TBPL2, TEAD1, TEAD2, TEAD3, TEAD4, TFAM, TFAP2A, TGDS, TGFA, TGFB1, TGM2, TGS1, THBD, TIAM2, TIMP2, TLR1, TLR10, TLR2, TLR4, TLR5, TLR6, TMPRSS11D, TNF, TNFRSF10B, TNFRSF11B, TNFRSF21, TNFSF10, TNFSF11, TNKS2, TOP1, TOP2A, TOP2B, TP53, TPO, TRIB3, TRPA1, TRPM7, TRPM8, TRPV1, TSC2, TSG101, TTR, TXNIP, TXNRD1, TYR, TYW1, UCP2, UGT1A1, UGT1A10, UGT1A3, UGT1A4, UGT1A5, UGT1A6, UGT1A7, UGT1A8, UGT1A9, UGT2A1, UGT2A3, UGT2B10, UGT2B11, UGT2B15, UGT2B17, UGT2B28, UGT2B4, UGT2B7, UGT3A1, UGT3A2, UGT8, USP8, VDR, VEGFA, VMP1, VRK1, WT1, WWTR1, XBP1, XDH, YAP1, ZBTB10, ZFP36
Column: JFBC-45-0-s001.xlsx-Table_S1-Unnamed_1

Genes (580): ABCB1, ABCC1, ABCC9, ABCG2, ABHD6, ABL1, ACACB, ACE, ACHE, ACP1, ACVR1, ADA, ADAM17, ADAMTS5, ADCY5, ADORA1, ADORA2A, ADORA2B, ADORA3, ADRA1A, ADRA1B, ADRA1D, ADRA2A, ADRA2B, AGTR1, AGTR2, AHR, AKR1A1, AKR1B1, AKR1B10, AKR1C1, AKR1C2, AKR1C3, AKR1C4, AKT1, AKT2, AKT3, ALB, ALDH2, ALK, ALOX12, ALOX15, ALOX5, ALOX5AP, ALPL, AMPD2, AMPD3, AMY1A, ANPEP, APEX1, APP, AR, ARG1, ATM, AURKA, AURKB, AVPR2, AXL, BACE1, BCHE, BCL2, BCL2L1, BCL2L2, BLK, BMP1, BMX, BRAF, BTK, CA1, CA12, CA13, CA14, CA2, CA3, CA4, CA5A, CA5B, CA6, CA7, CA9, CAMK2A, CAMK2B, CAPN1, CASP3, CASP7, CASP8, CBR1, CCKAR, CCKBR, CCNB3, CCR3, CCR5, CD38, CD81, CDC25A, CDC25B, CDC25C, CDC7, CDK1, CDK2, CDK4, CDK5R1, CDK6, CDK7, CDK8, CELA1, CENPE, CERT1, CES1, CES2, CETP, CFD, CFTR, CHEK1, CHEK2, CHRM2, CHRM3, CHRNA7, CLK1, CLK2, CLK3, CLK4, CMA1, CNR1, CNR2, COMT, COQ8B, CPT1A, CPT1B, CRHR1, CSK, CSNK2A1, CTSB, CTSG, CTSK, CTSL, CTSS, CTSV, CX3CR1, CXCR1, CXCR2, CXCR3, CYP11B1, CYP11B2, CYP17A1, CYP19A1, CYP1A2, CYP1B1, CYP24A1, CYP26A1, CYP26B1, CYP2C19, CYP2C9, CYP3A4, CYP51A1, DAGLA, DAO, DAPK1, DGAT1, DHCR7, DHFR, DHODH, DNM1, DRD1, DRD2, DRD3, DRD4, DRD5, DUSP3, DUT, DYRK1A, DYRK1B, ECE1, EDNRA, EDNRB, EGFR, EGLN1, EIF4A1, ELANE, ENPP2, EP300, EPHA1, EPHA2, EPHA3, EPHA4, EPHA5, EPHA6, EPHA7, EPHA8, EPHB1, EPHB2, EPHB3, EPHB4, EPHX1, EPHX2, ERBB2, ERN1, ESR1, ESR2, ESRRA, ESRRB, EZR, F2, F2R, F3, F9, FAAH, FABP1, FABP2, FABP3, FABP4, FABP5, FAP, FASN, FDFT1, FFAR1, FFAR2, FGFR1, FGFR2, FGFR3, FGR, FLT1, FLT3, FNTA, FNTB, FUT7, G6PC1, G6PD, GABBR1, GABRA1, GABRA5, GAK, GAPDH, GCG, GCGR, GCK, GIPR, GLO1, GLRA1, GLUL, GPBAR1, GPR139, GPR35, GRIA1, GRIK1, GRIK2, GRK2, GRK6, GRM2, GRM4, GRM5, GSK3A, GSK3B, GSTM2, GSTP1, GYS1, HCK, HCRTR1, HCRTR2, HDAC10, HDAC11, HDAC2, HDAC3, HDAC4, HDAC5, HDAC7, HDAC9, HMGCR, HNF4A, HRH4, HSD11B1, HSD11B2, HSD17B1, HSD17B14, HSD17B2, HSD17B3, HSD3B2, HSP90AA1, HSP90AB1, HTR1A, HTR2A, HTR2B, HTR2C, HTR4, HTR7, HTT, IGF1R, IGFBP3, IKBKG, IL2, IL6, IL6ST, ILK, IMPDH1, IMPDH2, INSR, IRAK4, ITGA4, ITGAL, ITGB2, ITK, JAK1, JAK2, JAK3, KCNA3, KCNH2, KCNJ1, KDM2A, KDM4A, KDM4C, KDM4E, KDM5C, KDR, KEAP1, KIF11, KIT, KLK1, KLK2, LCK, LDHA, LDHB, LIMK1, LIPC, LIPE, LNPEP, LPL, LRRK2, LTA4H, LTB4R, LYN, LYPLA1, LYPLA2, MAOA, MAOB, MAP2K1, MAPK1, MAPK10, MAPK14, MAPK3, MAPK8, MAPKAPK2, MAPT, MBD2, MCL1, MDM2, MELK, MET, MGLL, MIF, MKNK1, MKNK2, MME, MMP1, MMP12, MMP13, MMP14, MMP16, MMP2, MMP3, MMP7, MMP8, MMP9, MPEG1, MPG, MPI, MPO, MTNR1A, MTNR1B, MTOR, MYLK, NAE1, NEK1, NEK2, NEK6, NFE2L2, NOS1, NOS2, NOX1, NOX4, NPC1L1, NQO2, NR0B2, NR1D1, NR1H2, NR1H3, NR1H4, NR1I2, NR1I3, NR3C1, NR3C2, NTRK1, NTSR1, NUAK1, OPRD1, OPRM1, OXER1, OXTR, P2RX7, P2RY12, PARP1, PBRM1, PCNA, PCSK7, PDE10A, PDE1C, PDE2A, PDE3A, PDE3B, PDE4A, PDE4B, PDE4C, PDE4D, PDE5A, PDE7A, PDE9A, PDF, PDGFRB, PDK1, PDPK1, PFKFB3, PGF, PGR, PHLPP1, PI4KB, PIK3C2B, PIK3CA, PIK3CB, PIK3CD, PIK3CG, PIK3R1, PIM1, PIM2, PIM3, PKN1, PLA2G10, PLA2G1B, PLA2G2A, PLA2G4A, PLA2G5, PLA2G7, PLG, PLK1, POLA1, POLB, PPARA, PPARD, PPARG, PREP, PRF1, PRKAA2, PRKCA, PRKCE, PRKCH, PRKCQ, PRKCZ, PRKDC, PRMT3, PSEN1, PTGDR, PTGDR2, PTGER1, PTGER2, PTGER3, PTGER4, PTGES, PTGES2, PTGFR, PTGIR, PTGS1, PTGS2, PTK2, PTK2B, PTK6, PTPN1, PTPN11, PTPN2, PTPN6, PTPRF, PTPRS, PYGL, RAF1, RARA, RARB, RARG, RBP4, RELA, RET, ROCK1, ROCK2, RORA, RORB, RORC, RPS6KA2, RPS6KA3, RPS6KA5, RPS6KB1, RXRA, RXRB, RXRG, S1PR1, SCD, SCN10A, SERPINA6, SERPINE1, SGK1, SHBG, SHH, SIGMAR1, SIRT2, SLC10A1, SLC10A2, SLC16A1, SLC1A3, SLC22A12, SLC27A4, SLC5A1, SLC5A2, SLC6A2, SLC6A3, SLC6A4, SLC6A5, SLC6A9, SMARCA2, SMARCA4, SMO, SNCA, SOAT1, SOAT2, SORD, SPHK1, SPHK2, SQLE, SRC, SRD5A1, SRD5A2, SREBF2, ST6GAL1, STAT3, STAT6, STK17B, STS, SYK, TACR1, TAS2R31, TBXA2R, TBXAS1, TERT, TGFBR1, THRA, THRB, TLR4, TLR9, TNF, TNKS, TNKS2, TOP1, TOP2A, TPMT, TRPA1, TRPM8, TRPV1, TSPO, TTR, TUBB1, TUBB3, TXK, TYK2, TYMS, TYR, TYRO3, UGT2B7, VCP, VDR, VEGFA, WEE1, WNT3A, XDH, XIAP, YES1, YWHAG
Column: JFBC-45-0-s001.xlsx-Table_S2-Unnamed_1

Genes (158): ABCB1, ABCC1, ABCG2, ABL1, ACHE, AHR, AKR1B1, AKR1C3, AKT1, ALOX12, ALOX15, ALOX5, ALPL, APP, AR, ATM, AURKB, AXL, BACE1, BCHE, BCL2, BCL2L1, CA2, CASP3, CASP7, CASP8, CCNC, CCNE1, CD38, CDC25C, CDK1, CDK2, CDK4, CDK8, CES2, CFTR, CHEK1, CHEK2, COMT, CPT1A, CSNK2A1, CTSK, CYP19A1, CYP1A2, CYP1B1, CYP2C9, CYP3A4, DAPK1, EGFR, EP300, ERBB2, ERN1, ESR1, ESR2, F3, FABP1, FABP4, FABP5, FDFT1, FFAR1, G6PD, GCG, GLO1, GLRA1, GSK3B, GSTM2, GSTP1, HCK, HDAC3, HMGCR, HSP90AA1, HTR2A, ICAM1, IGF1R, IGFBP3, IL2, IL6, INSR, JAK3, KCNH2, KEAP1, MAOA, MAOB, MAPK1, MAPK10, MAPK14, MAPK3, MAPK8, MCL1, MDM2, MIF, MMP1, MMP13, MMP14, MMP2, MMP3, MMP9, MPO, MTOR, NCOR2, NFE2L2, NOS1, NOS2, NOX4, NPC1L1, NR1H2, NR1H3, NR1I2, NR1I3, PARP1, PCNA, PIK3CA, PIK3CG, PIM1, PLK1, PPARA, PPARD, PPARG, PRKCA, PRKCE, PSEN1, PTGES, PTGS1, PTGS2, PTK2, PTPN1, PTPN11, PYGL, RAF1, RELA, RORA, RPS6KA2, RPS6KA3, RPS6KA5, RPS6KB1, RXRA, SCD, SERPINE1, SHH, SQLE, SRC, SREBF2, STAT3, SYK, TLR4, TNF, TNKS2, TOP1, TOP2A, TRPA1, TRPM8, TRPV1, TTR, TYR, UGT2B7, VDR, VEGFA, XDH
Column: JFBC-45-0-s001.xlsx-Table_S3-Unnamed_1

Genes (23): AKT1, BCL2L1, CASP3, EGFR, EP300, ERBB2, ESR1, HSP90AA1, IL6, MAPK1, MAPK14, MAPK3, MAPK8, MDM2, MMP9, MTOR, PPARG, PTGS2, RELA, SRC, STAT3, TNF, VEGFA
Column: JFBC-45-0.nxml--Name_of_target_genes

Paper: PMC8646449
